Paper: PMC2784330
Source: Rummagene, which extracts columns of genes from supplementary tables. Genes are given as human symbols even where the study used another organism, and not in the table's order.

Column: gb-2009-10-10-r115-S3.xls-all_junctions_-_pre_HS-Target_Gene
Caption: novel SNPs (Additional data file 2), a table listing splice junctions (Additional data file **3**)  Additional data file 3Splice junctions  Click here for file
Genes (287): AAK1, ABI1, ABL1, ABL2, ACSL6, AFDN, AFF1, AFF4, AKAP9, AKT2, ARHGAP26, ARHGEF12, ARNT, ASPSCR1, ATF1, ATM, BCL10, BCL3, BCL6, BCL7A, BCR, BLM, BRCA1, BRCA2, BRD4, BRD8, BRIP1, BTG1, BTK, BUB1B, CAMKK2, CARS1, CBFA2T3, CBFB, CBL, CCDC6, CCNB1IP1, CCND2, CCND3, CDC42BPG, CDC73, CDK4, CDK6, CEP43, CHEK2, CHIC2, CIC, CLK1, CLTC, CLTCL1, CNTRL, COL1A1, COX6C, CREB1, CREBBP, CRKL, CRTC1, CTNNB1, CYLD, DDB2, DDIT3, DDR1, DDR2, DDX10, DDX6, DEK, DYRK1A, EIF4A2, ELL, EML4, EPHB4, EPHB6, EPS15, ERBB2, ERBB3, ERC1, ERCC2, ERCC3, ERCC4, ERCC5, ESRRA, ESRRB, ETV1, ETV4, ETV6, EWSR1, EXT1, EXT2, FANCA, FANCC, FANCD2, FANCE, FANCG, FBXW7, FCGR2B, FER, FGFR3, FGFR4, FGFRL1, FH, FIP1L1, FNBP1, FOXO4, FUS, FYN, GMPS, GNAS, GOLGA5, GOPC, GPHN, HIP1, HMGA1, HNRNPA2B1, HRAS, HSP90AB1, IGF1R, IGF2R, IKZF1, INSR, JAK1, JAK2, KAT6A, KAT6B, KDSR, KIT, KLF6, KMT2A, KNL1, KRAS, KTN1, LASP1, LCP1, LMO2, LMTK2, LTK, LYL1, LYN, MALT1, MAML2, MAP3K2, MAP3K20, MATK, MECOM, MEN1, MERTK, MLF1, MLH1, MLKL, MLLT1, MLLT10, MLLT11, MLLT6, MNX1, MRTFA, MSH2, MSH6, MSI2, MSN, MTCP1, MUC1, MUTYH, MYC, MYCL, MYH9, NACA, NBN, NCKIPSD, NCOA2, NCOA4, NF1, NF2, NFKB2, NIN, NONO, NOTCH1, NPM1, NR1D2, NR1H2, NR1H3, NR2C2, NR2F2, NR2F6, NR3C1, NR6A1, NSD2, NSD3, NTRK1, NUMA1, NUP214, NUP98, PAFAH1B2, PALB2, PAX8, PCM1, PCSK7, PDE4DIP, PER1, PGRMC1, PGRMC2, PICALM, PIK3CA, PIM1, PML, PPARA, PPARD, PRCC, PRKAR1A, PTCH1, PTGER3, PTK2, PTK2B, PTK7, RABEP1, RAD51B, RAP1GDS1, RARA, RARG, RB1, RECQL4, REL, RHOH, RNF213, ROR2, RPL22, RPN1, RPS6KA4, RUNX1, RXRA, RXRB, RYK, SBDS, SCYL1, SDHB, SET, SFPQ, SH3GL1, SMAD4, SMARCB1, SRC, SRSF3, SS18, SS18L1, SSX1, SSX2, SSX4, STIL, STK11, STK38, SUFU, SUZ12, SYK, TAF15, TAL1, TCEA1, TCF12, TCF3, TEC, TEX14, TFE3, TFG, TFPT, THRA, THRAP3, TNK2, TNNI3K, TOP1, TPM3, TPM4, TPR, TRIM24, TRIM27, TRIM33, TSC1, TSC2, TTK, TTL, TYRO3, USP6, VHL, VRK3, WT1, XPA, XPC, YES1, ZMYM2, ZNF331, ZNF384

Column: gb-2009-10-10-r115-S3.xls-all_junctions_-_post_HS-Target_Gene
Caption: novel SNPs (Additional data file 2), a table listing splice junctions (Additional data file **3**)  Additional data file 3Splice junctions  Click here for file
Genes (339): AAK1, ABI1, ABL1, ABL2, ACSL6, AFDN, AFF1, AFF4, AKAP9, AKT2, ARHGAP26, ARHGEF12, ARNT, ASPSCR1, ATF1, ATM, AXL, BCL10, BCL3, BCL6, BCL7A, BCL9, BCR, BIRC3, BLM, BMPR1A, BMX, BRCA1, BRCA2, BRD4, BRD8, BRIP1, BTG1, BTK, BUB1B, CAMKK2, CARS1, CBFA2T3, CBFB, CBL, CCDC6, CCNB1IP1, CCND1, CCND2, CCND3, CDC42BPG, CDC73, CDH1, CDK4, CDK6, CEP43, CHEK2, CHIC2, CHN1, CIC, CLK1, CLP1, CLTC, CLTCL1, CNTRL, COL1A1, COX6C, CREB1, CREBBP, CRIM1, CRKL, CRTC1, CTNNB1, CYLD, DDB2, DDIT3, DDR1, DDR2, DDX10, DDX6, DEK, DYRK1A, DYRK2, EFNA3, EFNA4, EIF4A2, ELL, EML4, EPHB2, EPHB4, EPHB6, EPS15, ERBB2, ERBB3, ERC1, ERCC2, ERCC3, ERCC4, ERCC5, ESR2, ESRRA, ESRRB, ETV1, ETV4, ETV6, EWSR1, EXT1, EXT2, FANCA, FANCC, FANCD2, FANCE, FANCG, FAS, FBXW7, FCGR2B, FER, FES, FGFR3, FGFR4, FGFRL1, FH, FIP1L1, FNBP1, FOXO4, FRK, FSTL3, FUS, FYN, GMPS, GNAS, GOLGA5, GOPC, GPHN, HIP1, HMGA1, HNF4A, HNRNPA2B1, HRAS, HSP90AB1, IGF1R, IGF2R, IKZF1, IL21R, INSR, INSRR, JAK1, JAK2, JAZF1, KAT6A, KAT6B, KDSR, KIT, KLF6, KMT2A, KNL1, KRAS, KTN1, LASP1, LCP1, LMO2, LMTK2, LTK, LYL1, LYN, MALT1, MAML2, MAP3K2, MAP3K20, MAP3K9, MATK, MECOM, MEN1, MERTK, MET, MLF1, MLH1, MLKL, MLLT1, MLLT10, MLLT11, MLLT6, MNX1, MRTFA, MSH2, MSH6, MSI2, MSN, MST1R, MTCP1, MUC1, MUTYH, MYC, MYCL, MYH9, NACA, NBN, NCKIPSD, NCOA2, NCOA4, NF1, NF2, NFKB2, NIN, NONO, NOTCH1, NPM1, NR1D1, NR1D2, NR1H2, NR1H3, NR2C2, NR2F2, NR2F6, NR3C1, NR3C2, NR4A1, NR6A1, NSD2, NSD3, NTRK1, NUMA1, NUP214, NUP98, PAFAH1B2, PALB2, PATZ1, PAX8, PBX1, PCM1, PCSK7, PDE4DIP, PDGFRB, PER1, PGR, PGRMC1, PGRMC2, PICALM, PIK3CA, PIM1, PLAG1, PML, PPARA, PPARD, PPARG, PRCC, PRKAR1A, PTCH1, PTGER3, PTK2, PTK2B, PTK7, RABEP1, RAD51B, RAP1GDS1, RARA, RARB, RARG, RB1, RBM15, RECQL4, REL, RHOH, RNF213, ROR2, RPL22, RPN1, RPS6KA4, RUNX1, RXRA, RXRB, RYK, SBDS, SCYL1, SDHB, SDHC, SEPTIN5, SEPTIN6, SEPTIN9, SET, SFPQ, SH3GL1, SKAP1, SLC45A3, SMAD4, SMARCB1, SPEG, SRC, SRMS, SRSF3, SS18, SS18L1, SSX1, SSX2, SSX4, STIL, STK11, STK38, STYK1, SUFU, SUZ12, SYK, TAF15, TAL1, TCEA1, TCF12, TCF3, TEC, TEX14, TFE3, TFEB, TFG, TFPT, THRA, THRAP3, TNK1, TNK2, TNNI3K, TOP1, TPM3, TPM4, TPR, TRIM24, TRIM27, TRIM33, TSC1, TSC2, TTK, TTL, TXK, TYRO3, USP6, VDR, VHL, VRK3, WT1, XPA, XPC, YES1, ZAP70, ZBTB16, ZMYM2, ZNF331, ZNF384

Column: gb-2009-10-10-r115-S3.xls-novel_junctions_-_pre_HS-Target_Gene
Caption: novel SNPs (Additional data file 2), a table listing splice junctions (Additional data file **3**)  Additional data file 3Splice junctions  Click here for file
Genes (27): AFDN, AFF4, ARNT, BRD8, CNTRL, DYRK1A, EIF4A2, FANCD2, FANCE, GNAS, MLLT10, MSH2, MSI2, NACA, NF1, NPM1, NSD2, NUMA1, NUP214, PCM1, PDE4DIP, PICALM, REL, SUZ12, TPM3, TRIM27, TTL

Column: gb-2009-10-10-r115-S3.xls-novel_junctions_-_post_HS-Target_Gene
Caption: novel SNPs (Additional data file 2), a table listing splice junctions (Additional data file **3**)  Additional data file 3Splice junctions  Click here for file
Genes (130): AAK1, ABI1, AFDN, AFF4, AKAP9, AKT2, ARHGEF12, ARNT, BCR, BLM, BRCA1, BRD8, BRIP1, BTK, BUB1B, CAMKK2, CARS1, CBFA2T3, CBFB, CCNB1IP1, CCND3, CDC42BPG, CDK4, CDK6, CEP43, CHEK2, CLK1, CLTC, CLTCL1, CNTRL, CREBBP, CRKL, CRTC1, CTNNB1, DDB2, DDR1, DDX6, DYRK1A, EFNA3, EIF4A2, EPS15, ERCC2, ERCC3, ETV6, EWSR1, EXT2, FANCA, FANCD2, FANCE, FANCG, FGFR4, FIP1L1, FNBP1, FUS, FYN, GNAS, IGF2R, IKZF1, JAK1, JAK2, KDSR, KMT2A, KNL1, KTN1, LTK, LYN, MECOM, MLH1, MLLT1, MLLT10, MLLT6, MRTFA, MSH2, MSI2, MSN, MST1R, MTCP1, MUC1, MUTYH, NACA, NBN, NCKIPSD, NCOA2, NCOA4, NF1, NFKB2, NPM1, NR2C2, NSD2, NSD3, NTRK1, NUMA1, NUP214, NUP98, PBX1, PCM1, PCSK7, PDE4DIP, PICALM, PIM1, PTCH1, PTK2, REL, RPS6KA4, RUNX1, RYK, SBDS, SSX1, STIL, STK38, SUZ12, TAF15, TCF12, TCF3, THRAP3, TPM3, TPR, TRIM27, TRIM33, TSC1, TSC2, TTK, TTL, TXK, TYRO3, VRK3, YES1, ZMYM2, ZNF331, ZNF384

Column: gb-2009-10-10-r115-S1.xls-cancer_cdna_500_cds-Gene_Name
Caption: a table listing the bait gene names and transcript accession numbers (Additional data file **1**)  Additional data file 1Bait gene names and transcript accession numbers  Click here for file
Genes (464): AAK1, ABI1, ABL1, ABL2, ACKR3, ACSL6, AFDN, AFF1, AFF3, AFF4, AHR, AKAP9, AKT2, ALK, AMER1, AR, ARHGAP26, ARHGEF12, ARNT, ASPSCR1, ATF1, ATM, AXL, BCL10, BCL11A, BCL11B, BCL2, BCL3, BCL6, BCL7A, BCL9, BCR, BIRC3, BLK, BLM, BMPR1A, BMX, BRCA1, BRCA2, BRD4, BRD8, BRIP1, BTG1, BTK, BUB1B, CAMKK2, CARS1, CBFA2T3, CBFB, CBL, CCDC6, CCL4, CCNB1IP1, CCND1, CCND2, CCND3, CDC42BPG, CDC73, CDH1, CDH11, CDK4, CDK6, CDKN2A, CDX2, CEBPA, CEP43, CHEK2, CHIC2, CHN1, CIC, CIITA, CLK1, CLP1, CLTC, CLTCL1, CNTRL, COL1A1, COX6C, CREB1, CREBBP, CRIM1, CRKL, CRTC1, CSF1R, CTNNB1, CYLD, DCLK1, DDB2, DDIT3, DDR1, DDR2, DDX10, DDX6, DEK, DUX4, DYRK1A, DYRK2, EFNA3, EFNA4, EFNB3, EGFR, EIF4A2, ELL, EML4, EPHA1, EPHA10, EPHA2, EPHA3, EPHA4, EPHA5, EPHA7, EPHB1, EPHB2, EPHB3, EPHB4, EPHB6, EPS15, ERBB2, ERBB3, ERBB4, ERC1, ERCC2, ERCC3, ERCC4, ERCC5, ERG, ESR1, ESR2, ESRRA, ESRRB, ESRRG, ETV1, ETV4, ETV6, EWSR1, EXT1, EXT2, FANCA, FANCC, FANCD2, FANCE, FANCF, FANCG, FAS, FBXW7, FCGR2B, FCRL4, FER, FES, FEV, FGFR1, FGFR3, FGFR4, FGFRL1, FGR, FH, FIP1L1, FLI1, FLT1, FLT3, FNBP1, FOXO1, FOXO3, FOXO4, FRK, FSTL3, FUS, FYN, GAS7, GMPS, GNAS, GOLGA5, GOPC, GPC3, GPHN, H4C9, HCK, HIP1, HLF, HMGA1, HMGA2, HNF1A, HNF4A, HNF4G, HNRNPA2B1, HOXA11, HOXA9, HOXC11, HOXC13, HOXD11, HOXD13, HRAS, HSP90AA1, HSP90AB1, IGF1R, IGF2R, IKZF1, IL2, IL21R, INSR, INSRR, IRF4, ITK, JAK1, JAK2, JAZF1, KAT6A, KAT6B, KDR, KDSR, KIT, KLF6, KMT2A, KNL1, KRAS, KTN1, LASP1, LCK, LCP1, LHFPL6, LMO1, LMO2, LMTK2, LPP, LTK, LYL1, LYN, MAF, MAFB, MALT1, MAML2, MAP2K4, MAP3K2, MAP3K20, MAP3K9, MATK, MECOM, MEN1, MERTK, MET, MLF1, MLH1, MLKL, MLLT1, MLLT10, MLLT11, MLLT3, MLLT6, MN1, MNX1, MRTFA, MSH2, MSH6, MSI2, MSN, MST1R, MTCP1, MUC1, MUTYH, MYC, MYCL, MYCN, MYH11, MYH9, NACA, NBN, NCKIPSD, NCOA2, NCOA4, NF1, NF2, NFKB2, NIN, NONO, NOTCH1, NPM1, NR0B2, NR1D1, NR1D2, NR1H2, NR1H3, NR1H4, NR1I2, NR1I3, NR2C2, NR2E1, NR2E3, NR2F1, NR2F2, NR2F6, NR3C1, NR3C2, NR4A1, NR4A3, NR5A1, NR5A2, NR6A1, NRP2, NSD2, NSD3, NTRK1, NTRK2, NTRK3, NUMA1, NUP214, NUP98, NUTM1, OLIG2, PAFAH1B2, PALB2, PATZ1, PAX5, PAX7, PAX8, PBX1, PCM1, PCSK7, PDE4DIP, PDGFB, PDGFRB, PDGFRL, PER1, PGR, PGRMC1, PGRMC2, PICALM, PIK3CA, PIM1, PLAG1, PML, POU2AF1, POU5F1, PPARA, PPARD, PPARG, PRCC, PRDM16, PRKAR1A, PRKCB, PRRX1, PTCH1, PTEN, PTGER3, PTK2, PTK2B, PTK6, PTK7, PTPN11, RABEP1, RAD51B, RANBP17, RAP1GDS1, RARA, RARB, RARG, RB1, RBM15, RECQL4, REL, RET, RHOH, RNF213, ROR1, ROR2, RORA, RORB, RORC, ROS1, RPL22, RPN1, RPS6KA4, RUNX1, RUNX1T1, RXRA, RXRB, RXRG, RYK, SBDS, SCYL1, SDHB, SDHC, SDHD, SEPTIN5, SEPTIN6, SEPTIN9, SET, SFPQ, SH3GL1, SKAP1, SLC45A3, SMAD4, SMARCB1, SMO, SOCS1, SPECC1, SPEG, SRC, SRMS, SRSF3, SS18, SS18L1, SSX1, SSX2, SSX4, STIL, STK11, STK38, STYK1, SUFU, SUZ12, SYK, TAF15, TAL1, TAL2, TCEA1, TCF12, TCF3, TCL1A, TEC, TET1, TEX14, TFE3, TFEB, TFG, TFPT, THRA, THRAP3, TIE1, TLX1, TLX3, TMPRSS2, TNFRSF17, TNK1, TNK2, TNNI3K, TOP1, TPM3, TPM4, TPR, TRIM24, TRIM27, TRIM33, TSC1, TSC2, TSHR, TTK, TTL, TWF1, TXK, TYRO3, USP6, VDR, VHL, VRK3, WEE2, WT1, XPA, XPC, YES1, ZAP70, ZBTB16, ZMYM2, ZNF331, ZNF384
